Paper: PMC7011060
Gene lists read by software from the paper's tables and supplementary files (Rummagene). Names were converted to human gene symbols, whatever the organism studied; row order is not kept.

Column: GHFBB-12-S108.nxml--Gene_name
Caption: with an opposite outline in both CD small intestinal biopsies and blood (Figure 1). **Table 2**  A list of genes that are upregulated or downregulated in the small intestinal and in PBMC or serum of celiac patientsIL10IL6INPP4ARBP4RGS1SH2B3STAT1TNFRSF14
Genes (25): APOC3 APOB APOH MPO IL12B IFNG CXCL10 APOA1 RGS1 CHI3L1 CLU SH2B3 IL6 REL IL2 LCN2 TNFRSF9 IL4 TNFAIP3 CXCL8 TNFRSF14 PCK1 ARG2 IL10 STAT1

Column: GHFBB-12-S108.nxml--Up_in_both_source
Genes (29): CCR9 ANXA3 GUCY1B1 CCR6 IL15 CXCL10 KRT19 SH2B3 IL4 OLFM4 CCR3 IL23A MPO IL21 CXCL8 REL IL12B ARG2 TNFRSF9 TAGAP IL6 IFNG IL2 CLU TNFAIP3 IL17A TBX21 LCN2 CXCL11

Column: GHFBB-12-S108.nxml--down_in_biopsy_up_in_blood
Genes (8): JAM3 CHI3L1 APOB IL18 BLTP1 APOC3 PCK1 APOA1

Column: GHFBB-12-S108.nxml--up_in_biopsy_down_blood
Genes (8): RGS1 INPP4A TNFRSF14 IL10 IL6 RBP4 SH2B3 STAT1
